Paper: PMC3334752
Gene lists read by software from the paper's tables and supplementary files (Rummagene). Names were converted to human gene symbols, whatever the organism studied; row order is not kept.

Column: cc10443.nxml--Unnamed_0
Caption: the interval between bronchus extraction on H0 onset and suspension in organ bath (Table **3**)  ΔmRNA for the housekeeping genes (ACTB, B2M, GAPDH, HPRT1, and RPL13A) in human bronchi after suspension in an organ bath with (5 minutes, 2GeneACTBB2MGAPDHHPRT1RPL13A
Genes (5): ACTB, B2M, GAPDH, HPRT1, RPL13A
